Paper: PMC7381838
Gene lists read by software from the paper's tables and supplementary files (Rummagene). Names were converted to human gene symbols, whatever the organism studied; row order is not kept.

Column: txaa074.nxml--Gene_symbol
Caption: upregulated in HF steers, whereas a pro-inflammatory cytokine, IL-2, was upregulated in LF steers (**Table 3**)  List of differentially expressed whole-blood immune genes between LF and HF steersIRF3TLR3CCR4MAPK3TYK2STAT3STAT4STAT6CCR8GATA3IL2
Genes (11): CCR4 CCR8 GATA3 IL2 IRF3 MAPK3 STAT3 STAT4 STAT6 TLR3 TYK2
